Paper: PMC5488419
Source: Rummagene, which extracts columns of genes from supplementary tables. Genes are given as human symbols even where the study used another organism, and not in the table's order.

Column: etm-14-01-0251.nxml--Gene
Caption: 2. The topological properties of the 9 exemplars in the MIN are shown in **Table III**  Topological properties of exemplars in mutual information networkCALCOCO2COL4A2COPS8SNCGPA2G4C17orf70MARK3BTNL3TBC1D13
Genes (93): ABLIM3 ACAN ADD3 ADGRE5 ADGRL1 ADIRF ALDH2 ANXA1 AOPEP ARRB1 BAX BCAN BMP7 C1R CADM1 CALCOCO2 CAMKMT CAPN6 CBX8 CCN1 COL4A1 COL4A2 COL5A2 COL9A2 COPS8 DCHS1 DPT DYRK2 EGFR EPB41L2 FAM131B FBXL7 FMO4 FSD1 GATA2 GCN1 GPSM2 HEPH HTATIP2 IGFBP6 IGSF3 IRF2 ITM2C KCNN1 KCNS3 KIF5C KLF4 LGALS3 LMBRD1 LRP5 MAP4K4 MAPK10 MINDY2 MST1 MYO7A NAV2 NPDC1 PA2G4 PARVB PCBP2 PCNA PDGFC PEX7 PGAP4 PHLDA3 PHYHIP PIK3R1 PLAT POPDC2 PRKD1 PRR5L PXDN R3HCC1 RPL38 SAV1 SERINC5 SERPINF1 SLC48A1 SMC6 SNCG SULT1A1 SULT1A2 SYBU SYT11 TENT5A TEX10 TIA1 TIMM44 TNFRSF10B USP3 UST VAMP2 VPS13D

Column: etm-14-01-0251.nxml--Exemplar
Genes (9): BTNL3 CALCOCO2 COL4A2 COPS8 FAAP100 MARK3 PA2G4 SNCG TBC1D13
